Paper: PMC8235983
Gene lists read by software from the paper's tables and supplementary files (Rummagene). Names were converted to human gene symbols, whatever the organism studied; row order is not kept.

Column: ECAM2021-6664489.nxml--Gene_targets
Caption: target proteins, among which 8 target proteins with RMSD values <2 Å were selected (**Table 3**)  Docking results of bioactive components with target proteinsALBBCL2L1ESR1HRASMAP2K1MAPK14PTGS2SIRT1
Genes (18): JUN, AR, PTGS2, CASP8, SIRT1, ALB, CDK2, ESR1, PGR, BCL2L1, NOS3, HRAS, GSK3B, HSP90AA1, CASP9, MAP2K1, MAPK14, CASP3

Column: ECAM2021-6664489.nxml--Target_proteins
Caption: target proteins, among which 8 target proteins with RMSD values <2 Å were selected (**Table 3**)  Docking results of bioactive components with target proteinsALBBCL2L1ESR1HRASMAP2K1MAPK14PTGS2SIRT1
Genes (8): PTGS2, BCL2L1, ESR1, ALB, MAP2K1, HRAS, SIRT1, MAPK14
